Source: Rummagene, which extracts columns of genes from supplementary tables. Genes are given as human symbols even where the study used another organism, and not in the table's order.

Genes (11): AICDA, APOBEC1, APOBEC2, APOBEC3A, APOBEC3B, APOBEC3C, APOBEC3D, APOBEC3F, APOBEC3G, APOBEC3H, APOBEC4
Column: jcav12p7101.nxml--Gene_symbol
Caption: APOBEC3G, APOBEC3D, APOBEC3B, and APOBEC3H was correlated with poor OS in ccRCC patients (Table **2**)  Univariate and multivariate Cox analyses of APOBEC family in the TCGA cohortHR (95%CI)APOBEC3GAPOBEC3DAPOBEC3FAPOBEC3AAPOBEC3BAPOBEC2APOBEC3HAPOBEC3CAICDA

Genes (9): AICDA, APOBEC2, APOBEC3A, APOBEC3B, APOBEC3C, APOBEC3D, APOBEC3F, APOBEC3G, APOBEC3H
Column: jcav12p7101.nxml--Gene

Paper: PMC8558646
